Paper: PMC7397502
Source: Rummagene, which extracts columns of genes from supplementary tables. Genes are given as human symbols even where the study used another organism, and not in the table's order.

Column: mmc1.docx-0-Gene
Genes (23): ASXL2, ERBB2, STAG2, ERBB3, CREBBP, FAT1, PIK3CA, TSC1, KMT2C, ELF3, KMT2A, ARID1A, KDM6A, FBXW7, TP53, KMT2D, FGFR3, RB1, CDKN1A, SPTAN1, ERCC2, EP300, ATM
